Gene lists read by software from the paper's tables and supplementary files (Rummagene). Names were converted to human gene symbols, whatever the organism studied; row order is not kept.

Genes (20): BBS9 C12orf57 C2 C3 C4A C5 C6 C7 C9 CD82 CKLF MIEN1 NUCLEOLIN PLAC8 POLR3E POLR3F POLR3G POLR3H SUPT20H TBL1XR1
Column: pgen.1000065.s004.xls-Feuil1-22_divergence_recombinants_RecABCD_pathway
Caption: in each pair of oxa sequence for the 22% diverged DNA are given in **Table S1**  Joints positions in recombinants obtained with 22% diverged DNA.(0.02 MB XLS)  Click here for additional data file

Paper: PMC2327257
